Paper: PMC12036967
Source: Rummagene, which extracts columns of genes from supplementary tables. Genes are given as human symbols even where the study used another organism, and not in the table's order.

Column: btaf168_supplementary_data.pdf-15-gene
Genes (32): CD6, TFRC, CD27, ICAM1, CD3E, KRT18, CCR6, CD8A, CD8B, SHISA5, FCER1A, CLU, ALDH1A1, CD3D, ISG20, FCGR3A, CDKN1C, RUVBL1, CD163, CD36, CCR7, CCL3L3, CD99, FCGR2B, IL2RA, CD9, NKG7, NT5E, TNFRSF8, NSMCE1, ACSM3, MS4A1

Column: btaf168_supplementary_data.pdf-16-ITGA4
Genes (45): CD4, SLAMF1, IFIT5, RUVBL1, CD8B, ISG20, S100A4, GZMM, NKG7, KLRD1, CD44, CD33, PF4, CCR7, ITGAX, CD1C, CSF2RA, IL2RA, CD19, MNDA, IFIT2, FCER1A, FCGR3A, PPBP, FCGR2A, CD8A, ITGA6, FCGR2B, FCGR1A, ITGB1, STMN1, CLU, CD69, KLRB1, ICAM1, KRT18, NT5E, CD3E, SELL, CLEC10A, RSAD2, CD163, PAX5, CD38, GNLY

Column: btaf168_supplementary_data.pdf-17-CD200
Genes (52): CD69, ITGA4, CD63, CD36, CD40, S100A4, KRT18, CD9, CD19, IFIT2, S100A12, PTPRC, TFRC, SLAMF1, CD8B, PRDX4, ITGAX, GNLY, CLU, OASL, PAX5, CD79A, CD4, FCGR1A, CD8A, CCR6, NT5E, RUVBL1, FCER1A, GNG11, CD38, CD33, IL2RB, CD83, SELL, ACSM3, PPBP, CCL3L3, ISG20, IFIT5, FAS, CD86, IFIT1, PF4, CD1C, CD163, CCL4, SEC11C, ITGAM, IGLL5, ALDH1A1, CLEC10A

Column: btaf168_supplementary_data.pdf-18-CD44
Genes (43): RPS27, OASL, ACSM3, ICAM1, CXCR4, KLRD1, LTB, CD4, VPREB3, ITGA6, PRDX4, CD14, FCGR2A, CD8A, CD63, CD9, TFRC, ITGA4, CD3G, GNG11, ITGB1, S100A4, HLA-DPB1, CD36, RSAD2, CD3D, CD3E, AIF1, IGLL5, IL2RA, TCL1A, FCGR2B, LGALS2, CCL4, FKBP11, ALDH1A1, CD200, STMN1, CCL3, CCL3L3, CCL5, NKG7, CD33

Column: btaf168_supplementary_data.pdf-24-EEF1A1
Genes (16): FOS, LYZ, RPL21, RPS11, LAPTM5, RPS23, RPL13A, LGALS1, HLA-DPB1, OAZ1, RPL29, LST1, RPS15A, RPS27A, PFDN5, RPS4X

Column: btaf168_supplementary_data.pdf-26-SND1
Genes (6): SPAG7, UBALD2, WDR83OS, TIMP1, TTC38, SPINT2
